Source: Rummagene, which extracts columns of genes from supplementary tables. Genes are given as human symbols even where the study used another organism, and not in the table's order.

Genes (8): MCAM, CALCA, GATA4, HOXA9, KIF1A, DCC, NID2, EDNRB
Column: v1.xml-Table_1-Variable; v1.xml-Table_2-Predictor

Paper: PMC3131432
